Paper: PMC9170609
Gene lists read by software from the paper's tables and supplementary files (Rummagene). Names were converted to human gene symbols, whatever the organism studied; row order is not kept.

Column: mmc1.xlsx-Pseudogenes_vs_gene_expression-Unnamed_2
Caption: Multimedia component 1
Genes (18): B2M, TP53, RPS8, ACTN1, RPL13A, RPL21, RPS26, TUBB1, GAPDH, TFRC, GUSB, TNF, CYCS, ACTB, HPRT1, EEF1A1, FTH1, TUBB
